Source: Rummagene, which extracts columns of genes from supplementary tables. Genes are given as human symbols even where the study used another organism, and not in the table's order.

Genes (174): HSD17B2, SLC15A1, PSCA, OLFM4, LGI3, SERPINB7, CST4, CYP4F3, SPRR2D, TCN1, PPBP, APOBEC1, CATSPERB, CCBE1, SLCO4A1, BMP7, CAPN6, KRT6B, WNT7A, ELOVL3, CARNS1, H2BC18, ADGRF4, SPATA6L, H2AC17, RSPO3, PTGFR, S100A8, ANKRD36C, TM4SF4, PRSS3, GJB5, KRT5, GCNA, CXCL5, ZDHHC21, H4C3, SCGB1A1, C11orf86, CELF3, SFTPC, KHDRBS2, CRYBG2, TAC4, KLK5, IL33R, DEFB4A, NTS, ZNF573, DNER, MSX2, H4C4, CALML5, PI3, THBS4, CNMD, LRP2, CES1, ZBED6, H2BC13, GRAMD1B, LAMA3, CRABP1, IGF2BP1, MUCL1, H1-3, H1-4, H4C16, CEACAM7, AKR1B10, HES2, EFCAB13, ANXA10, LAMC2, SPRR1A, HOXB13, COL7A1, NUPR2, KCNF1, H3C3, CAPNS2, MAGEA4, TTC6, FSCN1, S100A7, ZNF460, MAPK4, CLCA2, KRT23, UCN3, FIBCD1, H1-5, ESR1, LYPD3, POPDC3, SPRR3, LRP2BP, ZNF546, EBLN2, TFF1, TNS4, XAGE2, DEPDC7, ARL14, SERPINA5, APOBEC2, ZNF493, PRSS2, HMGA2, TFF2, CDKL2, GBP6, NPTX2, FLNC, GPR18, GJB3, ULBP2, FOXL1, TP63, PLA2G2A, PIP, FGF19, S100A2, H3C2, CALB2, KRT17, FOSL1, NCCRP1, SFRP1, SHPRH, C5, DSC3, UPK2, IL1A, ALPP, VSNL1, PF4, KRT16, KRT13, LY6D, KRT6A, KLK6, CAMP, DKK1, IL20RB, RHCG, RERGL, TM4SF19, TRIM29, APCDD1L, INHA, KRT81, H2BC17, ANXA8, SERPINB5, CST1, H4C5, SERPINB3, NBEAL1, ZNF852, MTMR7, RHOV, ALDOB, SPRR1B, ABCC2, GAL, CLDN18, KRT14, B3GALT2, SPRR2A, PPP2R2C, PADI1, PLAAT5, FOXE1
Column: 12931_2023_2418_MOESM6_ESM.xlsx-Sheet1-Table_S5_Differentially_expressed_genes_between_high-_and_low-_H3K4me3-lncRNA_score_groups
Caption: In our study, patients with high expression of ICs showed a survival advantage (Fig. **S6**)  Supplementary Material 6

Genes (6): SETD2, EZH2, KMT2C, KDM7A, KMT2A, KDM5A
Column: 12931_2023_2418_MOESM2_ESM.xlsx-Sheet1-Table_S1_Identified_lncRNAs_significantly_correlated_with_H3K4me3_modification_regulators
Caption: < 0.001. The network of H3K4me3 regulators and 568 lncRNAs is shown in Fig. **S2**  Supplementary Material 2

Paper: PMC10155324
